Paper: PMC10318009
Source: Rummagene, which extracts columns of genes from supplementary tables. Genes are given as human symbols even where the study used another organism, and not in the table's order.

Column: 12276_2023_Article_1004.nxml--Gene_name
Caption: morphologically diverse, protrusive structures studding from dendritic shafts that receive the most excitatory synaptic inputs2,80,8**1**  WIRS-containing transmembrane proteinsPTPRSPTPRDPTPRFEPHA3EPHA5EPHA6EPHA7EPHA8EPHA10EPHB1EPHB2EPHB3EPHB4EPHB6BAI2BAI3NLGN1NLGN3NLGN4XLPHN1UNC5AUNC5CUNC5DSLITRK6DSC2DSC3PCDHA1PCDHA2PCDHA5PCDHA6PCDHA7PCDHA8PCDHA9PCDHA10PCDHA11PCDHA12PCDHA13PCDHAC1PCDHAC2PCDH9PCDH11XPCDH11YPCDH8PCDH10PCDH17PCDH18PCDH19PCDH12FAT2FAT3CELSR3TMEM132ATMEM132CTMEM132DTMEM132EROBO1ROBO3KIRREL1NEO1
Genes (59): ADGRB2, ADGRB3, ADGRL1, CELSR3, DSC2, DSC3, EPHA10, EPHA3, EPHA5, EPHA6, EPHA7, EPHA8, EPHB1, EPHB2, EPHB3, EPHB4, EPHB6, FAT2, FAT3, KIRREL1, NEO1, NLGN1, NLGN3, NLGN4X, PCDH10, PCDH11X, PCDH11Y, PCDH12, PCDH17, PCDH18, PCDH19, PCDH8, PCDH9, PCDHA1, PCDHA10, PCDHA11, PCDHA12, PCDHA13, PCDHA2, PCDHA5, PCDHA6, PCDHA7, PCDHA8, PCDHA9, PCDHAC1, PCDHAC2, PTPRD, PTPRF, PTPRS, ROBO1, ROBO3, SLITRK6, TMEM132A, TMEM132C, TMEM132D, TMEM132E, UNC5A, UNC5C, UNC5D

Column: 12276_2023_Article_1004.pdf-0-Gene_name
Genes (38): ADGRB2, ADGRB3, ADGRL1, DSC2, DSC3, EPHA10, EPHA3, EPHA5, EPHA6, EPHA7, EPHA8, EPHB1, EPHB2, EPHB3, EPHB4, EPHB6, NLGN1, NLGN3, NLGN4X, PCDHA1, PCDHA10, PCDHA11, PCDHA12, PCDHA13, PCDHA2, PCDHA5, PCDHA6, PCDHA7, PCDHA8, PCDHA9, PCDHAC1, PTPRD, PTPRF, PTPRS, SLITRK6, UNC5A, UNC5C, UNC5D

Column: 12276_2023_Article_1004.pdf-3-Unnamed_0
Genes (21): CELSR3, FAT2, FAT3, KIRREL1, NEO1, PCDH10, PCDH11X, PCDH11Y, PCDH12, PCDH17, PCDH18, PCDH19, PCDH8, PCDH9, PCDHAC2, ROBO1, ROBO3, TMEM132A, TMEM132C, TMEM132D, TMEM132E
